Gene lists read by software from the paper's tables and supplementary files (Rummagene). Names were converted to human gene symbols, whatever the organism studied; row order is not kept.

Genes (13): ATM, BARD1, BRIP1, CDH1, CHEK2, MLH1, MSH2, MSH6, NBN, NF1, PALB2, PMS2, RAD51C
Column: fonc-12-673094.nxml--Gene
Caption: classification encountered are detailed in supplementary tables ( Table 3 for BRCA1/2 variants and **Table 4**)  Variants of Uncertain Significance (VUS) Mutations in Non-BRCA1 or BRCA2ATMBARD1BRIP1CDH1CHEK2MLH1MSH2MSH6NBNNF1PALB2PMS2RAD51C

Paper: PMC8989924
